Gene lists read by software from the paper's tables and supplementary files (Rummagene). Names were converted to human gene symbols, whatever the organism studied; row order is not kept.

Genes (5): PEX12 PEX7 PEX2 PEX10 PEX26
Column: v1.xml-TABLE_I-Mutant_genea

Paper: PMC3136445
